Source: Rummagene, which extracts columns of genes from supplementary tables. Genes are given as human symbols even where the study used another organism, and not in the table's order.

Genes (50): ACVR1B, APOBEC3D, APP, C4A, CCL13, CCL20, CCL5, CFI, CKB, CST3, CTSA, CXCL11, CXCL14, DHX58, DMXL2, EDNRB, FGFR1, FSTL1, GFRA1, GNS, GPNMB, GRN, HLA-A, HLA-B, HS6ST1, IFI44, IFIT1, IFIT2, IFIT3, IGFBP2, IGFBP5, IGFBP7, ISG15, LAMA1, LRIG3, LRRC17, MBD4, MDK, MFGE8, MX2, OAS2, PCSK9, PLAU, SFRP1, SSRP1, STC1, THBS2, TIMP2, TNC, XRCC6
Column: viruses-15-00097.nxml--Unnamed_0
Caption: cellular proteins were significantly over-expressed or under-expressed at a F.C. cut-off of +/- 2.5 (**Table 2**)  Number of significantly downregulated and upregulated targets in ZIKV-infected U251 cells at 24 and 48 hpi 1,2Gene SymbolEDNRBCXCL14APOBEC3DSTC1SFRP1IGFBP5APPCFIHS6ST1GRNMDKFGFR1LRIG3IGFBP2PCSK9MFGE8CST3IGFBP7C4APLAUTNCGPNMBFSTL1GFRA1LAMA1CTSATHBS2ACVR1BXRCC6GNSCCL13TIMP2CCL20LRRC17ISG15HLA-AOAS2DHX58MX2IFIT2MBD4IFI44DMXL2IFIT3HLA-BIFIT1CXCL11CCL5CKBSSRP1

Paper: PMC9863221
